Paper: PMC3160394
Gene lists read by software from the paper's tables and supplementary files (Rummagene). Names were converted to human gene symbols, whatever the organism studied; row order is not kept.

Column: 1756-0500-4-260.nxml--Gene_ID
Caption: As expected, we identified genes that were up- or down-regulated by depletion of Cyclin T**2**  List of genes commonly down regulated by Cyclin T2 or Cyclin T1 depletionAKR1C2BMP2FOXQ1CASP1DUSP16PBXIP1BRD9TCF7L1PXDNAGPAT3
Genes (10): BMP2, TCF7L1, PXDN, CASP1, BRD9, DUSP16, AGPAT3, FOXQ1, AKR1C2, PBXIP1
